Source: Rummagene, which extracts columns of genes from supplementary tables. Genes are given as human symbols even where the study used another organism, and not in the table's order.

Genes (16): AR, BRAF, CCNE1, CDK4, CDK6, EGFR, ERBB2, FGFR1, FGFR2, KIT, KRAS, MET, MYC, PDGFRA, PIK3CA, RAF1
Column: PROS-82-1264-s001.docx-0-Genes_with_CNAs
Caption: the ctDNA alterations identified in each individual patient are available in Supporting Information: Table **S2**  Supplementary information  Click here for additional data file

Genes (55): AKT1, ALK, APC, AR, ARID1A, ATM, BRAF, BRCA1, BRCA2, CCND1, CCND2, CCNE1, CDK4, CDK6, CDKN2A, CTNNB1, EGFR, ERBB2, ESR1, FBXW7, FGFR1, FGFR2, FGFR3, GATA3, GNA11, GNAS, HRAS, IDH1, IDH2, JAK3, KIT, KRAS, MAP2K1, MET, MLH1, MYC, NF1, NFE2L2, NOTCH1, NRAS, NTRK1, PDGFRA, PIK3CA, PTEN, RAF1, RET, RHOA, RIT1, ROS1, SMAD4, SMO, STK11, TERT, TP53, VHL
Column: PROS-82-1264-s001.docx-0-Genes_with_SNVs
Caption: the ctDNA alterations identified in each individual patient are available in Supporting Information: Table **S2**  Supplementary information  Click here for additional data file

Genes (38): AKT1, ALK, APC, AR, ARID1A, ATM, BRAF, BRCA1, BRCA2, CCND2, CCNE1, CDK6, CDKN2A, CTNNB1, EGFR, ERBB2, FGFR1, FGFR2, FGFR3, GNA11, GNAS, HRAS, IDH2, KIT, KRAS, MET, MLH1, MYC, NF1, NFE2L2, NOTCH1, PDGFRA, PIK3CA, PTEN, RET, RHOA, SMAD4, TP53
Column: PROS-82-1264-s001.docx-0-Genes_with_Clonal_SNVs
Caption: the ctDNA alterations identified in each individual patient are available in Supporting Information: Table **S2**  Supplementary information  Click here for additional data file

Paper: PMC9388585
